Paper: PMC11214527 (part 1 of 2)
Gene lists read by software from the paper's tables and supplementary files (Rummagene). Names were converted to human gene symbols, whatever the organism studied; row order is not kept.

Column: mmc4.xlsx-hg38-gene; mmc4.xlsx-macFas6-gene
Genes (24): TEAD1, SOX2, MGA, YBX1, ARID2, ADNP, TP53, ZNF219, ARID4B, RCOR3, SMARCC2, TCF4, SALL2, PAX6, DDIT3, FOXK2, JUND, NFATC3, ARID3A, NANOG, POU5F1, CIC, ZNF770, SOX10

Column: mmc5.xlsx-ADNP-gene
Genes (597): ARHGEF2, CFAP107, AP1S2, MEIS2, PNRC1, PDLIM5, PTMA, EEF1AKMT4, ENKUR, SPP1, GTF3C6, CFAP206, CDH2, C1orf87, FLVCR2, TBXT, DPPA4, TUBA1A, SYBU, MFAP2, EXOC7, SYNE1, SFN, DXO, TXLNG, IL23A, BMP2, ZSWIM6, GPI, LRRC34, RBM43, CLU, SRARP, MIXL1, GABRB3, RESP18, DCBLD1, CCNO, OSCP1, CALM1, SERPINE2, WNT3A, VCAN, RPLP2, TUSC3, FAM181B, HSPBP1, SELENOH, HSPA1A, ZCCHC12, PIERCE1, HMGA1, PLCXD3, SPACA9, PROS1, PCDH7, LEFTY1, LEF1, RSPO3, RIBC2, PTGR1, AK7, NCALD, GPR176, FOS, GLB1L2, FKBP1A, ELMO1, TXN, CD47, IQUB, HCFC1R1, ACOT7, TMEM132C, HECTD3, CIMAP3, CSRP2, PNMA2, PEBP1, HES1, LRRC9, EFHC1, SLC2A3, CISD3, FLRT3, JOSD2, PLA2G7, PLXNA2, NAP1L4, PLPP1, ZNRD2, LEFTY2, LRRC69, PDPN, ZNF486, DNMT3A, RPL38, CNN2, JPT1, CIMAP1B, MLF1, LDHA, PPP1R14B, GSC, PPFIBP2, MCM3, MED22, IGFBP4, GPX2, PSMA4, LGALS1, PLA2G12A, PINX1, SET, HSP90AA1, CEP170, DNAJC2, SH2D4A, JHY, EFCAB10, ACTG2, GOT2, S100A1, ZMYND10, BCAS3, ENO3, SLC35A4, KHDRBS3, HNRNPU, KIF27, HSPA5, SIX6, SERPINI1, SPATA6, H1-0, CFAP53, SLC16A1, PABPC1, DNAJB13, H2AZ1, IARS1, PSMA6, BPNT2, UNC5D, PTPN9, HMCN1, KIF26B, NME1, SFRP2, MYC, KRT19, NICOL1, NAA50, EGFLAM, SFRP1, SUPT16H, LIFR, PSD4, SPAG1, SEC24D, HSP90AB1, TEKT2, NF1, SNU13, BBS1, GPSM1, DTD1, PKIG, EOGT, DNAL1, NOTO, PPIL6, SLC41A3, B3GNT7, VSNL1, TEX9, LTBR, PTN, CLCN2, PYCARD, EOMES, TMEM175, CD24, PSAT1, DYNLRB2, NODAL, DNMT3B, RAMP2, MYCBPAP, POPDC1, AKR1B10, MAP1LC3A, CREB3L1, L1CAM, B3GALNT1, PLXDC1, TLL1, ITGB8, HK2, CIAPIN1, LUZP2, TEX29, MLLT1, LKAAEAR1, TP53I11, RBFOX1, C1orf53, EFNB2, CXCL5, STIM2, CLDN4, TSPO, BCAT1, PA2G4, COL9A2, BAMBI, SEPHS1, SPEF2, COL22A1, BCHE, NKAIN3, RPS27L, NPY2R, SYCE3, TERF1, TEX26, GAS7, RAB38, IGFBP2, FOXJ1, FAM120AOS, SLIRP, CFP, EIF2AK4, ADAMTS1, SERPINB6, APLNR, IFITM2, POLR2H, APOA1, PRRG1, H4C3, BHLHE40, ARLN, WNT3, SLC25A39, TMC4, CTXN1, SDF2L1, CD59, BBOF1, OLFML3, ZDHHC18, RCAN2, SNRPB, CCDC148, ISLR, ZNF664, SNX22, NUDT14, CHGA, LIN28A, BAALC, CDA, DNAH5, CHCHD2, PDE8A, SPATA17, TNFRSF10D, TCEAL9, ISOC2, ERG28, PRELID1, DAB1, DAPK1, CFAP161, RPL35, SLC44A2, JARID2, CFAP68, FLNA, PYCR2, POU5F1, ETF1, IQGAP2, CLHC1, B4GALT2, OAF, NUCB2, SLC39A10, FTSJ1, BGN, EEF1A2, SLC16A3, DTNA, RBBP7, DKK4, CDX2, UCK2, DRC9, APRT, SLFN12, CERKL, CHIC2, NPM1, ALCAM, KCNV1, ZIC3, SGK1, RNF6, PLD5, ELL3, CREB3L2, FLT4, KPNA6, HIPK2, TUBB2A, GRIA4, CTCFL, TEX264, EPHA4, CITED2, NRIP1, TTLL9, CFAP70, SLC7A5, CAPSL, H2AC25, HELLS, CALCB, RPLP1, MAP9, HSPA8, HSP90B1, FABP5, CFAP20, CADPS, IGF2BP2, PDZD4, PSME4, TET1, DNAJC3, TAGLN, MYBL2, NANOG, CFAP44, DSC2, DNALI1, QPCT, ZNF384, PWP1, PAK1, COL13A1, FAM234B, PIK3R1, AK1, RSL1D1, ITGA4, CFAP90, TXNRD1, LGI1, SLC16A14, CST3, DDX21, CHST11, IGDCC4, IFI16, RFX3, TALDO1, ITM2A, TEP1, ARMC3, TFF3, RPL22L1, CAPS, WLS, LGR5, RFC5, SH3BGRL3, PSIP1, WNT8A, CER1, KIF9, DCAF5, DES, WDR72, PPP1R17, RGS22, TGFBR3, NAGA, CLXN, SPMIP6, ZNF69, CYTL1, MINDY4, SLC39A4, TMEM231, DRC1, HMGN3, RASGEF1B, CNTNAP2, AIMP2, CFAP45, CFAP300, CRELD1, EBNA1BP2, LAMC3, PITX2, CFAP43, ADGRL4, POLR1D, SYNE4, LIMS3, DDT, TPPP3, PHGDH, NMT2, IL2RG, GRAMD1A, SH3TC1, ACTR2, BRI3BP, PKD1L1, MFGE8, AKAP14, DKK1, AP3B2, EIF1AX, ETV4, PLPP2, FOXA2, TRIOBP, SMPDL3A, CIBAR1, COPA, SNRPN, PIR, TNNT1, CIROP, JADE1, MRPL36, LRATD1, C7orf57, ERICH2, MIF, CLIC4, RBPMS2, RRM2, HHEX, SERBP1, DYNC2I2, CALD1, ZNF208, FAM111B, PPIB, PSMB10, FAM81B, IFITM3, BDH2, TIPE1, CABIN1, PACRG, NDFIP1, NDRG1, SLC39A8, RPL31, SKA1, CFAP276, ADAMTS9, PPP3CA, MMP15, AMZ2, HSPE1, HSPD1, RBP1, IGSF1, NME2, IFT80, FGFBP1, LRRN1, CHRD, CRIP1, EVA1A, RILP, C2orf81, MRPS34, ADNP, NMU, MDK, TGFB1, ARF5, CCND2, PRSS2, SP5, CFAP77, UNG, LRIG3, TMEM59L, PRDM11, MOB1B, OLFM2, NASP, FABP7, CALCA, ECPAS, FGF17, EMC9, ANXA5, RIPPLY3, TSC22D1, CDC73, CHCHD10, VPS13A, RPGR, YPEL5, MANF, TEKT1, PHF8, SASS6, GCC2, EPRS1, FGFR4, SPAG16, DMRTA1, TMEM147, IQGAP1, OGFR, CALB1, SDR16C5, ARMCX5, IMPA2, SIT1, ITGA6, SLC1A5, CFAP36, SLC30A1, SAMD3, BEX1, C9orf40, CFAP46, BEX3, NRXN3, CABCOCO1, RIOK2, PCDH11X, MAP2K1, TAB3, DLC1, MAP10, DLK1, ELAPOR2, VIM, RPL7, CALR, RSPH9, DIS3L2, DAW1, TLE2, PTPRM, DNAJB11, CPXM1, THPO, FYTTD1, FGFRL1, FAM227A, RPL36A, HAS2, PTK7, ST8SIA4, NAP1L1, NNAT, MGMT, HOXB2, MRPS2, SLIT2, HMGB1, STPG1, NAPG, PRKDC, GSTM3, UBE2Q2, OLA1, CPE, HAS3, FBL, NES, TENT5A, RNLS, PPFIBP1, CFAP126, PHB1, TMEM263, SMARCC2, PTTG1, FOXB1, CDKL2, MAK

Column: mmc5.xlsx-SALL2-gene
Genes (27): MARCHF3, GPR143, FAM3B, HPGD, MSX1, RAD51C, ANKRD1, CHD1L, RSPO4, SALL2, UGGT2, SYDE2, RAB17, BEX5, STAG2, HLA-DPB1, ATCAY, KLF5, NTS, TFF3, TWIST2, SLC25A40, KLK10, EDIL3, NMU, LEFTY1, CHCHD2

Column: mmc5.xlsx-TCF4-gene
Genes (183): ID4, TRPT1, ACOT13, LSR, SYT6, SIX6, COL1A2, CRABP1, TSTD1, CRIPTO, TCF4, SMPDL3B, LFNG, MTMR7, PNMA2, DUSP6, BST2, CDC6, TERF1, LGALS1, MGAT4C, TMT1A, CD55, NPTX1, GPR176, WFDC2, DNAH5, HEY2, EEA1, INTS12, CALCA, ZNF677, GPC3, BAZ1A, SPATA33, TSPAN12, FAM184A, MGST2, SPINT2, COX7C, PLPPR3, SARDH, BCAP31, UGGT2, MDFI, EPHA1, SPRY4, TRIM61, LPCAT2, LYSMD2, TRIM25, SFMBT1, PHLDA1, PLA2G4C, ORAI2, ING3, RAB17, PYCARD, ZEB1, CARHSP1, PMEL, PLCB4, ALDH9A1, HPGD, CTSC, EIF3F, CXCL3, ACTG2, SPTSSB, TRIM22, DYRK4, EMX1, GREB1, FAM124A, GDF15, FST, ANXA2, VWDE, PLPP1, MYC, DPYSL3, RASGRP2, GPR143, SORBS2, COL9A3, APOE, POU2F2, SH3BGRL, ENO2, ITM2A, ITM2C, PEMT, CAMK2D, ULBP3, SMIM24, TIMP1, TCTN3, SLC43A3, PTMA, ALPL, SOX3, TMEM63A, PSIP1, OLFML3, CFL2, CNMD, STMN1, NGFR, SFRP1, MPDU1, ID1, SEMA4B, ATCAY, STC1, SURF2, SLC6A15, GNAI1, NET1, FNDC4, HMGN2, LIN28A, AP1S2, ELOVL1, BGN, CXCL6, ESRP1, ARID5B, CDC42EP3, FOXH1, NTS, MANEA, LEFTY1, CD24, NQO1, PREX2, STAMBPL1, MYL9, TMSB15A, KRT19, TGFB1, SLFN12, KREMEN2, OAF, ETV4, NARF, TUBB3, TAC3, TCL1B, OBI1, DDIT4, ID3, GJA1, FAM111B, ARL4A, ZNF354C, STK4, C13orf42, TUFM, FLNA, MFGE8, SPP1, PODXL, NMU, CCDC92, RABGAP1L, ADGRV1, ACADSB, GPC2, TFF3, OTX2, SLC38A5, ZSCAN10, TNFSF11, ZFHX4, TAGLN, HMX2, L1TD1, TUBE1, TUBB2B, FEZ1, ODF2, CTHRC1, MIB2

Column: mmc5.xlsx-NFATC3-gene
Genes (168): TRIP4, NPW, COL13A1, NTM, GPR143, RPS27L, TPM2, PSORS1C2, BMERB1, ERP29, MGAT5, ST3GAL3, IFRD1, PNMA2, CCDC80, FOSL2, PSMG1, NPFFR2, CLIP3, TPM1, FAR2, MLLT3, UBE2E1, GREB1L, KLK10, CRABP1, MYC, SEPHS1, TCF4, EMX1, PIN4, CRIPTO, FERMT1, DBNDD1, SALL4, HMX2, CD24, PPP1R14A, DZANK1, CNOT12, HOXB2, FKBP3, SIX2, B3GALNT1, NEDD9, HNRNPCL1, CTHRC1, FKBP14, TAC3, NFATC3, RAB17, CENPV, COL2A1, LEFTY1, ADM, CA11, SRI, LRRC69, CDX2, CALB1, TMT1A, CRABP2, CDH6, ADCY2, PARD3B, SOCS1, LARP6, UBE2L6, MTMR4, TSTD1, KRT19, TUBA1C, SMPDL3B, GREB1, ADGRL3, GPC3, GJC1, GZMM, ZNF544, SIX6, TLE4, TRIM62, INPP5J, RND2, PHPT1, SP8, WDR4, COL9A3, ZNF780B, POU5F1, COL9A1, PKD1L1, GPCPD1, TSGA10, RAB39B, MEST, DHRS12, NTS, BCKDK, UNC93B1, TFPI, UNG, APOE, FABP6, LNPK, SHISA2, DNAJC9, ZNF280C, WDTC1, SERPINE1, SCARB1, SPSB4, DIAPH2, MN1, SLC7A3, CCDC141, CNTNAP2, ANKRD1, PTPN5, WLS, LARP7, KLHL8, APELA, GLI3, TERF1, WNT5A, HS3ST3B1, SOX3, GALNT4, PLPPR3, EMC10, TMEM14B, ADGRA3, MTMR7, DIPK2A, FBN2, INPP4B, IFITM1, METTL21A, RNF19A, KLF5, RPL39L, MAGED2, PDXP, SLC13A3, LAPTM4B, CFAP119, ZNF664, TOM1, COL6A2, FAM89A, APIP, WFS1, S100A11, SULF2, PRR19, STOX1, TMSB15A, ZNF677, TGIF1, ECM1, TFF3, TGFBI, COL5A2, PIGX, PYCARD, TM2D1, SPINT2

Column: mmc5.xlsx-POU5F1-gene
Genes (2439): SMARCE1, EXOC6, SACS, EIF4E, TRABD2B, CHMP2A, ACTR2, MID1IP1, CDCA7, ZCCHC12, SORCS3, EGLN3, EPHA7, HIBADH, PSAT1, GABRA5, TMEM167A, CIBAR1, HNRNPAB, MOCS2, DDX5, KLHL9, CSPP1, ATP5MC1, MRPS2, CD47, PRDX1, FLYWCH2, GRPEL1, TSLIG3C, FLRT3, RNF114, SLC25A5, MGST1, SLC50A1, PRIM1, KDM6B, YBX1, NEDD9, TMEM147, NAAA, PFN1, SH3BGRL, UBE2O, SLC2A1, AK2, CER1, RRAGD, RBMS1, FBXO46, RTN4RL2, DNAJC19, PLAAT1, FEZ1, PARD3B, TOPBP1, NIPSNAP3A, MBOAT2, TBC1D16, PRKCA, PAIP2, SLC38A5, FAM135B, TMEM161A, BMERB1, EEFSEC, IGSF3, CHMP3, COL4A5, TIMM9, ART5, RBPMS, TXNL4A, SEZ6L, PFKL, TNRC18, ZYX, CLU, FSCN1, FURIN, RPL26, CYP11A1, NMRK1, IGFBP5, KCNH2, FAM131A, IFRD2, SLC39A1, HEBP2, ELF2, SPOCK3, LARP4, CD151, TRIP10, ALPL, CA2, JUNB, DUS1L, YTHDC2, DAB2, NSD2, MRPS22, COL22A1, PFDN4, PPM1L, PRR13, SNRPB2, DDOST, GALR1, MYO18B, NTNG1, RPL21, MOSPD1, SP5, TUBE1, RCN1, BLOC1S2, MFHAS1, VASN, DRAP1, ARHGAP10, TMEM141, MTPAP, CITED2, FABP5, ARHGAP24, ZNF770, BMP2, CCDC148, BLCAP, KDR, ROR2, LARP1, PLPP1, GAPDH, QSOX1, C12orf75, EIF4A1, PSMA4, TMEM88, NRARP, AIMP2, MRPS12, TMSB4X, RNF145, IFT172, TPT1, PFAS, PRKCH, F2R, ADAMTS12, FDX1, SUB1, USP47, NES, ARHGAP28, TMEM59L, ACTG1, IFT80, TCF15, CTNND2, WHAMM, IMP4, ISL1, RAB3D, COX8A, PIK3R3, TAPT1, SUMO3, CARS1, NCKAP1, LDHB, WIF1, UBE2D2, TNFRSF10B, RNF170, ACTN1, CAMK1, NSMCE1, KCTD5, TCF4, ZNF468, TWIST1, RAB38, SLC7A3, ZNF518B, FAT3, E2F3, GMPPB, ZNF584, RBL2, AP1S2, SAMD11, CFAP68, FKBPL, NEK2, BTN1A1, TMEM115, PWP1, SPINT1, TIMM8B, SOX21, PLA2G4C, KLF5, DLG3, MMP17, FAM228B, SLC20A2, CAV2, CECR2, FRS2, ERCC3, TNIP2, SIX6, MEX3A, BMP7, GYG1, SNCB, GADD45A, APELA, MRPL15, HSPB1, FGFR2, BCKDHB, GCK, NIPSNAP1, B3GALNT1, GCNT1, RAB17, CRYGB, IFI27L2, RAB6A, EFNB1, MCCC1, WDPCP, TCEAL4, LITAF, GRAMD1A, HSD17B4, CTTNBP2, RPS19, TFPI, IGSF8, FMN2, TTLL7, SMYD2, PREX2, PCNX2, ODAD3, RSPO3, RPLP2, PARM1, TSR1, MAST1, LYRM9, TRIM11, UQCC5, TTYH1, TXNDC17, MUTYH, USO1, PRTG, LSM8, PHF20L1, FXYD5, EPB41L2, GTPBP6, BGN, ADISSP, PRKD1, DCAF5, CLIP3, TSTD1, SELENOM, ATP5IF1, ST8SIA4, ANXA7, BTF3, WSB1, EIF3A, CD99, ITGA6, EHMT2, CDK14, SESN2, CLEC11A, HMGA1, BAMBI, NKX1-2, ARHGAP12, TRIM22, SSBP3, LBR, MRAS, METTL3, PGRMC2, BAALC, GNG4, ARHGAP26, MIF, MACROH2A1, THOC2, CHST1, GNG3, CCND2, TLN2, SYT13, TARS1, STARD10, XTBD1, GNG2, PCSK1N, WDR1, PNISR, PTMS, STRA6, RPL28, RBBP7, FGF2, RNF217, LYPD6B, SLC7A1, HAT1, PUS7, KRABD4, GALNT7, AK3, REEP3, DAZAP1, HESX1, IMPA2, TRIM54, KAT8, FN1, ANKDD1A, PGM2L1, CTSK, ATAT1, GHITM, HPGD, PGBD5, MAD2L2, MRPL40, ECI2, TAF15, IRS1, NR6A1, CCNO, GADD45GIP1, PPP1CC, PA2G4, ERLEC1, ACTR3, SCD5, MESP1, CTNNA2, HTR7, CD200, TMED4, TOMM7, ERGIC3, ARHGAP42, NDUFB9, SNX33, VASP, PAPSS1, CDKN3, ANK1, DSC3, EIF3G, GOLIM4, ERCC6L2, MXI1, SLC25A39, USP10, FXR2, SUCLG2, ABHD8, BNIP3L, C6orf89, ZNF32, ETV4, PRXL2A, ERRFI1, TTLL10, DPP3, SMIM3, LRRC17, KRT18, RPA3, PTRHD1, NNT, PARP4, ARHGAP9, KPNA2, NSMAF, EYA1, MKRN1, SH3BP5L, ST3GAL1, PYCARD, TGFBR3L, RBFOX2, NADSYN1, SRARP, IL23A, VANGL1, COL4A6, PCBD1, LRRC9, OAZ2, SARAF, OAZ1, DUSP5, GJC1, MARCKS, LIPA, MYL12A, FGF8, MGMT, KLHL14, ADSL, RPS23, IPO7, DACH1, MPDU1, TBC1D8B, SLC25A3, PLD3, ATP6AP1, POLR1F, BNC2, TLE3, DSP, FAM171A1, MRPS24, PHC2, THTPA, PDZD4, BCL11A, MRPL21, MDP1, CTSC, TNFRSF1B, EIF2S3, THAP3, POGLUT3, CHCHD10, CFAP410, NHERF1, FSIP2, ECRG4, CTXN1, ZNF292, NDUFAF4, EIF4A2, PLEKHO1, GALM, SLC30A3, SDF2L1, EFNA1, SURF2, COX20, PAK1, KCNN1, ALDOA, PTGR1, ZNF559, MAPK9, ANPEP, PTPRF, SLC16A9, HNRNPR, IGDCC3, TNIP1, TUBB2A, TOMM20, TFDP2, TIMM23, POT1, TKT, CAT, NACA, PHF10, ZDHHC12, ETFRF1, ACKR3, CLVS2, NUDT14, RWDD1, PAM, XPOT, FOSL2, LGR5, RAB11B, PARL, SOWAHC, DCHS1, JARID2, ISCA1, KIF1A, PDCD6, SOX2, DOCK4, TMEM116, SRM, PTPN1, CEP112, PRDM1, OLFML2B, BOLA3, AP3B2, NUCLEOLIN, LAMC2, FOXQ1, LMO7, NRP2, GALNT17, JADE3, BCAT1, HSP90B1, SMAD5, MRPL16, CSRNP1, KLF6, NRGN, TESMIN, SCG5, DPY30, DDAH2, GLIPR2, HLA-E, HNRNPA3, YAF2, SPEGNB, SAMD3, C19orf33, NAMPT, CSRNP3, GULP1, CFDP1, BASP1, H3-3B, MMP14, ECI1, EPRS1, ANOS1, CNPY2, PHF3, NGLY1, OLFM2, SPRED2, UBE2K, COL4A2, POLR2L, CBX5, FZD7, CDH1, NDUFS7, HINT2, GPC3, WWC2, PLAAT3, PDE7B, KMT5C, GBX2, GAP43, FIGN, HMGCL, CNN2, ENAH, BCL7C, AK4, ZNF229, MAP4K1, SERPINI1, ANKH, SCMH1, B3GNT2, PTTG1, DGKB, DDHD1, HSP90AB1, UNC5B, UBE2D3, HABP4, IQGAP2, SLC9B2, MCTP2, TMEM150C, NR2F2, NDUFB2, TSPAN7, ELOVL1, NFKBIZ, YPEL5, MEIS2, ZNF280D, EXOSC8, COXFA4, HP1BP3, YPEL2, RCOR2, IL27RA, COMMD2, RRAS2, GLA, RBM41, RPS27A, RAD23B, RAB11A, TMEM38B, APLNR, WDR19, SGK1, QTRT2, TBC1D30, POC1B, IFNGR1, PGAM4, ASNS, BEX1, SREK1IP1, EIF3F, ADGRL4, TMEM50A, RBCK1, PSMG4, RGS7BP, FOXA2, PGF, RLIG1, NDUFB1, PSMD1, SLC25A13, CACHD1, ICA1, SEL1L3, PON2, COL1A2, MTF2, NEO1, LTN1, PYCR2, TCP11L1, HIKESHI, GPI, HK2, ADAMTS6, ZIC2, CCNYL1, CYB5B, TMEM47, IDH3B, TNNI3, LMAN2, UQCC4, R3HCC1, CDH11, VEGFA, RNF19A, SOCS2, EEF1B2, FJX1, GATA4, INPP5F, CEP164, LSR, CACNG8, PEA15, POFUT4, MRPS14, DLGAP3, EVA1A, DLK1, RPL31, IRF2BPL, RPS15, RPS15A, REX1BD, CHST8, MDK, ODF2, LRRCC1, CENPV, OCEL1, LGALS1, TUBB6, PIEZO2, PSMD13, PLEKHG3, ACOT7, SLC38A1, SH3RF1, GREB1, ARL4C, SLC25A37, CDH13, CETN3, DRAM1, ERBB2, PARPBP, CCDC92, RPL38, TJP1, NCS1, G3BP1, PAWR, LGI1, NRAS, EPHA1, IGF2BP2, ZBTB43, CAPN2, MYRF, CCDC112, ZNF18, TIMCC, WDR4, HTRA1, EEF1A1, TMEM132A, NRXN3, SCUBE3, KRT19, PATJ, MGST2, TCP11L2, SLC16A10, NUP35, PKM, MRPL24, HSPA9, CASP6, ANXA6, EPB41L4B, CPSF6, NUDT12, ATP5MC3, RTKN, NANOG, PDCD11, ADSS2, USP28, DMAC1, FXN, PRKDC, ADSS1, DIAPH2, DNMT3B, HNRNPF, STK4, CREM, AAR2, EFR3A, TEX29, CDH2, PIK3R1, HS3ST3B1, EPHB1, CYB561, ZNF610, AKR1B10, COCH, SEMA3E, EMID1, ECHS1, SDAD1, TMEM63A, DKK1, MYH10, CPNE8, CEP170, SERBP1, CD109, SFXN4, S100A4, PLCXD3, RGL3, UBC, INO80D, CALN1, RPL36, RNF123, DDIT4, GPC4, THEM4, THY1, CIMAP1B, PRAG1, MYO1B, CCDC50, DNAJB6, LEF1, BTG3, ADD2, RCAN1, GPR176, NQO1, HES1, EDA, DCUN1D5, ZNF581, KDM5A, CAMKV, FAM111B, GABRB3, PRPF18, RPS29, IARS1, PTPRJ, FUT8, PDE5A, ITGA5, C11orf24, FHOD1, MTCH2, FAM120C, TRIM2, AGMAT, KPNA6, SNRNP27, RPL10A, UBXN6, SLIRP, MTHFD2, LYSMD4, PROSER2, ANKRD35, MTLN, FBLN1, IKZF2, APPL1, RAB20, FLNA, CDX2, CACNB3, HPRT1, ADK, FRZB, LHFPL2, ST6GALNAC3, PFDN5, OSTM1, ELP2, RPL12, HCFC1R1, CD83, MAST4, RXRA, NME1, EEF1G, HSBP1, SSTR2, TMED9, FEM1A, ATP5F1C, RDH13, PBLD, MYO1C, LDB2, PXDC1, CALCA, SFRP2, B9D1, ATP6V0D1, FREM2, FGFRL1, MARCHF6, YWHAQ, FZD4, SPP1, TRAF3IP2, SETD7, VAX1, RFC5, PTGES3, AIG1, ATXN7L3B, ARB2A, LAMB1, ZBTB33, ADAM33, CCT2, RESF1, TGFB1, ZBTB1, ASTN1, DAD1, ECM1, ZSCAN10, EDIL3, CREB3L2, RAB11FIP1, ARHGEF16, DCAF10, SLC39A8, HAX1, FXYD6, SERGEF, SOX5, PHGDH, OSGEPL1, AGO4, NTAQ1, PALM2AKAP2, TBX3, TMEM223, PSMA1, TUBB4A, ITM2A, PSMB6, FUOM, L1TD1, SOD1, PTS, DRC4, STAP2, PHETA1, PPP1R35, NPM1, COL5A1, SLCO4A1, IL13RA1, PRSS23, KRT7, HSPA8, STAT6, EIF4E3, MCRIP2, MDFIC, CCDC28B, LRIG3, NAA25, COX5A, NOC3L, IDS, PPP1CA, ASXL1, ZNF428, RNASE4, TXNIP, BLVRA, PPIL4, CAPN6, HRK, DPPA4, HEY1, GTF3A, CNMD, ADGRL3, CNST, SLIT3, NTPCR, USP43, LYPD1, WARS1, SERPINB6, LPAR1, ELF4, NDUFB4, FERMT2, RPL27, USP13, NCBP2, EMP1, ZFP37, PDLIM5, FBRS, CACYBP, MAGEH1, COX17, OXLD1, CUEDC2, GNB2, RPS16, NAA50, TEAD4, UTRN, TRIM8, HSPA5, SSH3, BTBD3, EYA2, CYC1, NTF3, ATF4, BEND4, MAPT, RSPO4, CTNNBIP1, ERG28, MAP9, DCTPP1, CYFIP1, PKIG, KGD4, CYSTM1, RTN4IP1, KIF5C, FTH1, VAMP8, POGLUT2, BMP4, DNPEP, RPL24, SYNDIG1L, ESF1, SNX7, TNS2, CALB2, RPL7, ZFHX2, MMD, CPXM1, MGAT4C, SELENOP, PTBP2, RPS6, CBFB, PLS3, VPS25, STT3B, MPV17, CMAS, MKS1, ZNF638, LPCAT2, CAST, ZIC3, EIF3M, EIF6, ARV1, TMSB15A, MAGED2, DNAH5, TOMM40L, CEP162, RNF152, CRMP1, ZFP36L2, FADS2, ALPK2, POLG2, SEPTIN10, FBN2, THOC3, GPSM1, BOP1, HOXB2, DMKN, HSPD1, HEXB, PRDM2, CFAP95, EPB41L4A, SH2B3, PYCR1, SUMO1, NKD1, LRP10, ALDH18A1, HAPLN1, ANP32A, OGDHL, COX4I1, MRPS5, C1QTNF4, EIF2B2, NDUFA12, SLC43A1, PTPRZ1, EZH2, MRPS15, MRPS31, NMU, PCOLCE2, FOXH1, SINHCAF, USP3, LYAR, VEPH1, PRPS2, ZNF813, WASF3, NUDT3, SLC1A4, MRPL13, ABCC4, ITM2B, PCYT1B, NUDT8, HYCC1, RGS12, EMG1, TOMM40, PPA1, CDC42EP1, GATM, SORD, AKAP1, LASP1NB, NPY1R, TLL1, FAS, IVNS1ABP, RBPMS2, DDX42, KITLG, TSPAN5, ELAVL4, PSMB4, CADPS2, FGFR1, SOCS1, NIPAL2, UGP2, ACTG2, KIDINS220, SLC35E2B, RPS28, LSM10, NTS, ARPC5L, NOL9, FOXC1, TPM1, MRPS33, KYNU, UPK3B, FKBP7, MRPS18B, FAM216A, TMEM38A, FRMD4B, ZNF331, CSTF3, GALNT12, CSRP1, H4C3, UBE2E2, LMO3, EFEMP2, PTPRD, CRIP3, NDUFA7, OBSL1, LRRFIP1, CD59, RAB8A, PODXL, PSIP1, PIM2, DENND2A, ELL2, SYNGR1, SOX18, TIMM13, SHC1, TCN2, POLR3G, DSE, SNRPF, RHPN2, PKP2, B2M, ZFYVE1, TUBA1A, CABCOCO1, SYNGR3, POPDC1, RABL2B, TTLL6, DECR1, JCAD, MBNL3, LIFR, TMEFF1, PSME1, PSME3, HYAL2, FAM234B, ROCK2, PLK2, CBL, ARPC5, ADM, RPL19, POMP, TLNRD1, GFRA1, ATP1A2, WDSUB1, SLC30A1, FBLN2, ITIH1, SLC25A24, CHCHD2, WDR12, RFLNB, SIRT5, UNC5D, NLGN4X, OTULINL, HAS3, MALSU1, TRDMT1, RPL13, SSBP1, UNC13A, TALDO1, DTNA, MRPL4, OSBPL6, IFITM2, LONRF1, APOO, ID3, SACK1F, C21orf91, RPRD1A, RNF43, BID, BOD1L1, LRRC4, SLC26A2, TAGLN2, PABPC1, ADH5, LSM4, FDFT1, MTG1, SOX4, ANKRD28, CELF5, ARPC2, ANK3, ROBO1, PSMB10, CAV1, NDUFV2, MRPL41, ZBTB22, PDGFD, COPS6, TCP1, MLLT3, DZIP1, SEMA3A, NUFIP1, SET, KLHL7, SOX17, PLEK2, MPC2, LEFTY1, SNRPN, ERGIC1, PCDH7, RPL15, ADAM18, AMOTL1, ARK2C, RBP1, TAF1D, TMSB15B, ACSS3, MDH2, RPS27, FAM167A, PPP2R2A, GXYLT2, PTGDS, MSX2, NMRK2, WNT3, APOE, MICU1, SPSB4, ULBP3, ZNF580, TULP4, HSPE1, NOPCHAP1, PSME4, FBL, VIM, TMBIM6, IL2RG, ANXA4, NREP, EIF2S1, RNF130, RAC1, LAMTOR4, CHST11, PWWP2A, CLDN4, ZNF703, ANP32B, ATG16L1, CDS2, STOX1, FREM1, TGFBI, KCTD3, CDYL, PSMA5, TET2, ARL4D, PITRM1, NOP58, CBR1, BOD1, CRLF3, UQCRFS1, ZNF391, GMDS, HDAC2, COLEC11, CRIPTO, MEIS3, SNORC, FKBP10, NTN1, EXT1, MCPH1, RHOC, PRDX2, CARHSP1, EIF3CL, BLVRB, CFAP298, FGF20, METRN, KRT8, MRPL52, ATP6V1D, CLDN6, SCCPDH, PCP4L1, NRP1, CHST10, DNMT3A, TIMM50, CLDN1, RARRES2, S100A10, PPM1J, PIGQ, RAD51C, C15orf61, SLC40A1, PSPH, MCC, TMSB10, MICB, SPAG1, ETV1, SCG3, CCDC88A, SPATS2L, PDCD2, ATXN7L1, RPF2, DCLK1, POLR2H, PHLDA2, THAP1, ITGAV, H1-10, SH3BP1, MYB, MRPL14, PHACTR2, INA, ZNF462, DUSP1, CALM1, SMIM10L2A, SMAD2, CLSTN2, PSME2, UTP11, MICALL1, GNAO1, SH3GL3, CD82, PAXX, SAMM50, SPINT2, RPS8, TGFBR3, PSMA7, SLC25A33, MAPRE1, CLMP, SRGAP1, TENM3, EVX1, HACD2, CTNNB1, ARL10, PAQR8, ZNF395, PTPN13, COA4, SFRP1, TCEAL9, HMGN3, FBXO31, PIR, IGFBP6, ARHGAP29, BPNT2, NDUFA13, TFB2M, PSMA6, RPL10, RHOBTB3, TMCO1, UBE2L3, CRIM1, RIOK2, DTX2, ATAD3A, NNAT, MACROH2A2, SSBP2, GAL, PGM1, C21orf58, NRXN1, ZMYND8, GLS2, EIF4B, CCDC34, SHFL, RPS13, MSI2, IFITM1, NECTIN2, TMEM205, UQCC3, MSRA, CTSH, CA9, COL13A1, DHX58, STK40, TUSC3, RPS5, FARSB, LGALS3, RPL8, ATP5PB, IFT43, PAX9, SMOX, DYNC2I2, NAT14, CCDC85B, ABCB6, EIF3I, ABCD4, ZNF76, NICOL1, MTHFD1L, MYRIP, RPL23A, TNFRSF19, MFGE8, CAMK2N2, TRIM37, TMEM54, BACE2, GRID2, ZIC5, TMED3, SEPHS1, SPSB1, TUT7, FSD1, NOLC1, NTN4, ALCAM, CCND1, POLR2G, RPL4, ZNF280C, TLE4, FBXL17, CSRP2, APOC1, RPN1, ZBTB10, ATP6V0E1, DLGAP1, MRPL22, RGS16, EPB41L3, NINJ1, NUDT11, NMB, GRTP1, MORC4, RAB2B, ZNF490, ATP5F1D, ETS2, MTM1, ST8SIA6, NIBAN1, TMEM94, IMPDH2, LDHA, ATP5PD, EEF2, PLP2, TMEM98, DNAJB11, CYB5R1, GAR1, TRIP11, RPS25, PSMA2, MRPS30, F3, ITGB5, TRIM23, MAPK12, ACAD8, DBP, AFG1L, ARLN, SDCBP, RTL8C, CCNA2, UTP18, PCK2, BCAP29, ARMCX2, RPL37A, TIMP4, TIMMDC1, GATA6, ECH1, IRX3, L1CAM, PTPRN2, CPE, DHRS7, RIMS1, RPS20, MACROD1, AXIN2, PACSIN3, S100A11, SERINC3, DCBLD1, DLC1, MEST, ATP11B, LTBP1, TCF25, PLEKHG2, MYL7, EGFL6, HTRA3, RNPS1, RAN, SERPINH1, PPIC, GSN, LRAT, TMEM187, RPS26, PARVB, NME4, MFNG, ZNRD2, GPRC5B, PDE10A, TSPAN13, SLC44A2, PRDX5, SIX3, RPL11, TCERG1L, MACO1, SLC25A26, EID2B, REC8, HSP90AA1, SYNE2, CALD1, AGAP1, FGFBP1, RASGEF1A, CPS1, ZBTB38, MBIP, ID1, FAM124A, CCT6A, SEPTIN6, LARS1, PTTG1IP, CADM2, JADE1, ERICH2, CCK, ZNF605, PHB1, MIXL1, TTC3, MYO10, CPLANE1, PIAS1, DYNC2H1, ATAD2, NIT2, AKAP13, SLC17A5, MRPS23, TLCD5, TAFA4, GRN, AARS1, CHIC2, SLC4A7, TMBIM4, DNAJB13, ID4, PSMA3, MMP16, SEZ6L2, TFE3, SEC11A, MECOM, IFT22, F11R, UHRF1, NSMCE4A, CLDN19, SNCG, CXCR4, HNRNPA0, MTCL1, PGGHG, CHGB, TNFRSF12A, PPIF, TNNT2, FOXO3, EPCAM, SLC15A4, SMAD6, SMCHD1, ISCU, GRIA4, PDLIM1, TRPC4AP, NT5M, IGFBP7, CPZ, MRPL11, VPS33A, AVPI1, RRM1, PLEKHA5, PROS1, PCOLCE, SOCS6, ARHGEF2, GSC, PDGFA, ATXN10, DYNLT2B, MEX3B, FASTKD2, GDI1, MAF, CDH6, HMGA2, PRPS1, EI24, FCGR2B, GTF2A2, NLGN1, SALL2, CNRIP1, PGAM2, ACVR2A, FGF17, SALL1, MAP7D3, GCSH, USP9X, SLC2A3, TNNT1, CKB, PXDN, PTMA, POU2F1, HK1, MCM3, CYP2S1, EXOSC7, BCL2L1, ARRB1, TRMT112, CTNNBL1, EFNA3, TGFBR1, UBE2M, RAC3, SEMA6A, TPI1, SHMT2, SPEG, WLS, UQCR11, SRP9, MAP2K6, RAPGEF2, IL4R, PSMB2, GEMIN7, RPL17, PPP1R2, COL2A1, RPS27L, GPR137B, ZDHHC2, SPARC, DNAJB5, LPAR6, ZNF100, SCLT1, CENPH, ARL5B, PRDM4, FOLR1, TMEM165, FOXN3, KNL1, CERS6, TKFC, TIMM8A, HLA-C, CD9, PRELID3B, KIF26B, SKIL, TUFM, LRRN3, MFAP2, RND2, NDUFB5, GPR27, CMTM8, TMEM9B, NEK6, DIDO1, METTL27, MRPL39, CEP15, SLC16A2, BAZ1A, KIAA1217, CD320, RALY, HHEX, APP, ELMO1, APOA1, LIN28A, TERF1, LAMC1, SKA1, CACNA1A, HDDC3, HELLS, ANKMY2, RPS2, SRI, TP53INP1, UCP2, IDH3G, NTHL1, ATP5F1A, NLGN4Y, NARS1, RBFA, NUDCD2, CDH5, FAM50A, PDE4B, MRPL36, CHD9, KDM4A, AFDN, EPM2AIP1, RPL6, NID1, ECHDC3, KLHL20, SMOC1, IGF2R, ERGIC2, BCAP31, CASP3, LTBP3, PHF21B, DPYSL3, SEMA3C, STRN, KIT, NBDY, THBS3, MED31, CST3, EFNB2, EFHD2, BCAR3, ADAMTS19, CACNA2D1, CDH3, KLK13, WNT8A, PPFIBP1, NUDT4, ZFHX4, AATF, FAM89B, GM2A, GAD1, SAT2, RASL11B, GMPS, TNNC1, TCF7L1, LACTB2, ISM1, MPG, BNIP3, ATP5PO, CBLB, FGGY, ZNF358, MRPS26, GREB1L, TMEM132C, AGPS, ANKRD36C, VCL, ENTPD6, CEND1, FEN1, ACAT2, PPT2, PI4K2B, FAHD2B, OLFM1, RPL32, KIAA1191, APRT, RRS1, DSTN, LIX1, HMCN1, MME, MSX1, CCDC120, GNAS, ERCC1, SLC35D2, RPL30, ITPRIPL2, SYTL2, PTK7, HMX2, ZNF521, RAB29, NHP2, HADH, LCK, CD63, NPM3, ANXA5, CISD1, FOXD3, FLT1, COX7C, LEO1, ETFDH, HECA, IGLON5, BMS1, MICAL3, PPP3CA, CDK6, BST2, CHMP2B, FZD6, INF2, ARG2, MZT1, SOCS3, MFAP4, KCND2, SLIT2, EHHADH, RNF175, PLEKHB1, EIF4EBP1, EXD3, RPP25, COL5A3, MRPL1, TWSG1, HAGHL, LIN52, CNTNAP2, PRELID1, ST3GAL4, BMPR2, TSNARE1, RPSA, ZNF211, IRF3, TRIM21, CTH, TNFSF9, METTL26, EPHX2, MRPS34, RGMB, POU5F1, PREX1, CGNL1, FABP3, VMO1, BTBD17, SYS1, NLN, F2RL1, HSD17B11, HAS2, TAX1BP3, EGFR, CPT1C, HLTF, PLEKHG6, EIF5A, IPMK, TRMT1, BAG4, IFITM3, DAB1, COMTD1, EPHA4, CCDC97, LRATD1, SCRIB, CYP26A1, GDPD2, PARP1, ABHD6, ASS1, EFHD1, BRCA1, GPM6B, HLA-DPB1, RPL18A, CTPS1, COL5A2, GAS7, YAP1, HIC2, DPYSL5, NUDT21, AZI2, RPS14, FKBP9, VCAN, RASGRP2, AGFG1, LAPTM4B, UBR5, NAA80, ZNF48, SNRPB, MMP25, GATA3, SLC1A6, COX16, TSC1, NDUFS8, EFNA5, USP20, DTL, TMED10, ZFR2, PERP, SERPINE2, VBP1, NDUFS2, UQCC2, BCKDK, FAM78B, SLC25A29, RSL24D1, KIF22, SMAP2, CXCL12, MNT, LOXL1, SRSF10, CHCHD3, ZNF208, NGRN, EIF2S2, GSTP1, RAB1B, HTATIP2, PRSS2, ROBO2, ACOT13, CLYBL, KLHL36, SMAGP, USP44, GPR37, DNPH1, AMOT, EGFLAM, FOXA1, ANKLE1, DCP2, RELL1, SLC16A3, EEF1E1, PDZRN3, HOMER3, EOMES, NPY, RPLP1, RPLP0, ELAPOR2, MRPS17, ZNF611, DISP1, TAF1, PEBP1, DDT, RASGEF1B, PODXL2, LUZP1, IFT54, HUWE1, GMPPA, PCED1B, GXYLT1, ATIC, EML3, NAP1L3, TMEM82, UBA7, RASSF4, GJA1, UPF3B, COPG1, RPL36A, MYO5B, PSMD14, PLLP, GALNT1, WNT5A, SHTN1, VAMP5, RPL22L1, LAP3, CD24, TYMS, EBNA1BP2, ANKRA2, KDM7A, PGAM1, RNASET2, CEP85, COL9A2, PKDCC, C1orf210, DHCR24, SELENOS, SNAI2, PHLDA1, NME3, DDB2, CTBP2, MRPL23, HOOK3, UBE2L6, AMOTL2, SLC22A23, B3GNT7, H2AC25, ADCY1, PMAIP1, REXO2, PCLAF, NME2, CLXN, PPIA, BMF, GLRX2, CDC23, RPL3, GATAD2B, CRABP1, ZBTB8A, RRP1B, NDUFAB1, ADAM23, RASSF10, CMSS1, TMEM126A, ASB2, LTA4H, AKNA, NCSTN, MRPS35, NDUFV3, CADPS, LLGL2, ITPRID2, CASTOR2, GRB7, MICU3, KLHDC8B, SCAMP5, AKT1, E2F5, UBE2N, SELENOH, MRPL2, CD55, HDIP1, SERAC1, EAF2, PLPPR3, PAMR1, HNRNPDL, SERTAD1, OPHN1, MIF4GD, PDYN, ABCC5, MRPS10, ETHE1, BCDIN3D, POLR3H, ID2, CYB5A, TSPAN3, TNS3, RPL14, SELENBP1, APEH, ENTPD4, RFC1, PLGRKT, SIPA1L2, METAP2, FBXO2, FRAS1, LRRC27, PHC1, AP5B1, IER5L, MAOA, ACTB, LSM1, TUBB3, ZNF483, WTIP, PRMT1, CD44, DBNDD2, TXLNG, FBXL20, RYBP, SF3A3, BUB3, ZEB1, COBL, RPS21, APOBEC3D, VWF, RPL35, VPS18, RPS9, ALDH3A2, ATP2B1, FAM174A, RPL23, RCN2, C19orf12, GALNT4, CSKMT, SEMA5A, ADAMTS1, CRABP2, ZMAT3, LMO2, ACOT8, ZNF430, COPB2, ZNF148, ZNF664, KMT2A, MDN1, TRNP1, C8orf58, SAMHD1, WFDC2, FBN1, TPRG1L, PGK1, RRP9, TBXT, NUAK1, SMIM20, PLXNA2, ENO1, KCNS3, IPO5, SLC39A10, USP48, AP3S1, ADAM19, DPF1, LHX1, VPS13A, TUBA1B, PAICS, DNAJC1, PDCD5, SYNGAP1, PNRC2, EIF2AK4, MMP2, SYT14, TLE1, FGF10, PTGFRN, PRKCB, GLDC, LRRC58, TMEM178B, ZNF749, ANG, FLVCR2, SDHD, C4orf33, BAHCC1, EIF3E, CPSF3, INCENP, RBM20, DNASE2, DHRS1, PCBP1, ISLR, VMA21, PTN, IFRD1, HMGN5, SPATA33, COX6A1, MAP1B, CCT3, SH2D2A, VPS37A, TMEM126B, DNAL4, TAF9, EIF4G2, MBTD1, DPP7, NOP16, SMIM14, USP54, IGFBP3, TUBA4A, MAP2K1, ARL6IP4, LUZP2, SPRY1, ZRANB2, SMAD3, DSC2, EZR, ZNF625, RACK1, MCCC2, EHD3, RIPPLY3, ATP6V1H, FOXO1, NOSTRIN, ADGRL2, PARK7, NQO2, TOP1, POLR2I, FKBP1A, TTC32, SEMA6D, RPS24, MOB1B, PCTP, DDA1, ATP1B1, EXOSC4, EEF1AKMT4, DIPK2A, RRM2, MYCL, FYTTD1, CYCS, SAMTOR, CLDN10, SLC25A19, DCTN3, FRMD6, DMRTA1, IL10RB, FKBP4, AP2A2, PPIB, EXOSC9, PSMB1, CAMK1D, ATP8A1, CEP55, LDOC1, SERTAD3, TRIB3, BEX2, WDR77, GNPNAT1, CRIP1, ANKRD1, CPNE2, FERMT1, NGFR, LEFTY2, SH3PXD2A, PAAF1, ZNF410, ITPR1, UQCRH, RNPEPL1, RGS19, TMA16, RDX, GATA2, ATG14, SLC1A5, NFE2L3, PRDM14, TMEM237, SNAPC5, MTA2, CCNE2, IGFBPL1, ECPAS, MRPL42, ARL2, MAP3K21, MSN, TXN, BTF3L4, NCOA7, MRPL37, ANXA2, RMI2, MDH1, RRBP1, B9D2, BCHE, SEPTIN9, CZIB, TRIP6, SLC39A14, GPATCH4, ADI1, GSTO1, TMX1, SLC7A5, APLP1, RTL8A, SYNPO, SH3BGRL3, RNMT, PSEN1, RC3H1, SPRY2, ARL5A, MAGED1, LAMA1, PLIN2, SHMT1, FBXO21, PIANP, NAP1L1, HDGF, DCAF8, ING2, GRB10, LRRC75B, AHNAK, DENND2B, FIGNL2, MAPRE2, CCDC15, CDC123, RAB5B, FOXP4, TNIK, RAMP2, SNU13, ADCY5, NCALD, AP2M1, LBH
